Paper: PMC11925237
Source: Rummagene, which extracts columns of genes from supplementary tables. Genes are given as human symbols even where the study used another organism, and not in the table's order.

Column: jb.00500-24.nxml-TABLE_2-Isolate
Genes (8): C12orf57, C2, C3, C4A, C5, C6, C7, C9
